Paper: PMC10218093
Gene lists read by software from the paper's tables and supplementary files (Rummagene). Names were converted to human gene symbols, whatever the organism studied; row order is not kept.

Column: genes-14-01025.nxml--Acronym
Caption: Herein, we searched the available literature to comprehensively review and categorize HCSs affecting adults (**Table 1**)  A comprehensive list of hereditary cancer syndromes. AD = autosomal dominant; AR = autosomal recessive; M = mixed; U = unknown; X = X-linked. Sources: Pubmed, Web of Science, GeneReview, UptoDate, Omim, EviQ GeneticsSDHA, SDHAF2, SDHB, SDHC, SDHD, MAX, TMEM127PRKAR1ANF1NF2SMARCB1, LZTR1MEN1RETCDKN1BCDC73HOXB13 G84ENBNVHLHPRC (MET protooncogene)FHTSC1, TSC2FLCNTP53BLMKIT, PDGFRABRCA1, BRCA2CHEK2PALB2RAD51CRAD51DATMSTK11BARD1BRIP1AR: FANCA, FANCC, FANCD1/BRCA2, FANCD2, FANCE, FANCF, FANCG (XRCC9), FANCI, FANCJ/BRIP1, FANCL, FANCM, FANCN/PALB2, FANCP/SLX4, FANCQ/ERCC4, FANCR/RAD51, FANCS/BRCA1, FANCT/UBE2T, FANCU/XRCC2, FANCV/REV7, FANCW/RFWD3, and FANCY/FAP100X: a hemizygous pathogenic variant in FANCBCDKN2A, CDK4PTCH1, SUFUDDB2 (XPE), ERCC1, ERCC2 (XPD), ERCC3 (XPB), ERCC4 (XPF), ERCC5 (XPG), POLH (XPV), XPA, XPCBAP1POT1, ACD, TERF2IPTERTMC1RMITFDICER1MLH1, MSH2, MSH6, PMS2, EPCAMRPS20APCPOLE, POLD1MUTYHNTHL1MSH3MLH3BMPR1A, SMAD4GREM1RNF43PTENCDH1PRSS1, SPINK1, CFTR, CTRC, CLDN2, CPA1(Putative genes: CEL, CELP, CASR, GGT1, TRPV6)RHBDF2EGFR
Genes (36): AFAP1, BAP1, BARD1, BRIP1, CDKN1B, CHEK2, CS, DICER1, DSG2, EGFR, FAP, FH, GREM1, HOXB13, HP, LIAS, LTF, MC1R, MITF, MLH3, MSH3, NBN, NF1, NF2, NTHL1, PALB2, PC, PRKAR1A, RAD51C, RAD51D, RET, RNF43, RPS20, SGSM3, STK11, TERT
